Paper: PMC6477877
Source: Rummagene, which extracts columns of genes from supplementary tables. Genes are given as human symbols even where the study used another organism, and not in the table's order.

Column: 13195_2019_Article_490.nxml--Unnamed_0
Caption: difference from the mice with APP/PS1 mutation and APP/PS1 mutation plus fluoride exposure (Table **5**)  Parameters in APP metabolism and synaptic proteins between genders of mice in different groupsMaleBACE1ADAM10BACE2SNAP-25SYP
Genes (5): ADAM10, BACE1, BACE2, SNAP25, SYP
